Source: Rummagene, which extracts columns of genes from supplementary tables. Genes are given as human symbols even where the study used another organism, and not in the table's order.

Genes (6): MRC1, GAPDH, TGFB1, CD86, CD163, IL1R2
Column: jcav16p1598s1.pdf-3-Primer_name

Paper: PMC11843238
